Gene lists read by software from the paper's tables and supplementary files (Rummagene). Names were converted to human gene symbols, whatever the organism studied; row order is not kept.

Genes (184): GSC, FEV, ZIC3, FOXD4L1, NEUROG1, MAF, RUNX3, BATF2, YBX3, OLIG2, HLX, NFAT5, AEBP2, PRDM6, ZBTB40, BCL11B, CXXC1, EN2, SOX18, ZBTB47, BHLHE22, FOXE1, ZKSCAN4, POU3F2, KAT6A, ZBTB2, TFEB, SOX1, HOXA1, PRDM16, NHLH1, NKX6-1, RC3H1, MAFB, SP4, SOX4, HOXD9, GATA4, ZNF12, TP73, NFE2L3, SHOX, ZNF135, FOXC1, ZBTB9, NKX2-1, NFATC1, RAX, NR4A3, ZBTB8A, EGR1, IRF9, KMT2B, NR2F2, MSC, TSHZ1, HOXB3, E2F4, RERE, SOX11, ZFHX3, KLF16, BARHL2, NKX1-2, RB1, TCFL5, FOXB2, HOXA13, FOXF2, E4F1, HES7, BACH2, SP8, HOXA2, ZBTB22, SOX21, NPAS3, ATOH8, HAND2, SOX2, FOXP1, HES5, NKX2-4, BCL11A, ZIC2, FOXD1, NKX2-5, TBX4, SIX3, GSC2, GBX2, SOX10, FOXO1, NR2F1, PITX1, ZNF619, HOXA9, TBX1, EN1, POU3F3, ZNF316, ZIC5, FOXL1, EMX1, KLF1, SRF, ASCL2, ZNF777, NEUROD2, RFX5, POU2F2, ZFPM1, SOX3, BHLHE41, ATOH1, SIX4, ZFP90, HOXC12, MEF2A, NR1D1, ZFPM2, NFE2L1, TBX2, FERD3L, XBP1, AHR, VAX1, DMRT1, GATA6, RAI1, SP5, CREBBP, ZBTB7C, EMX2, WT1, DMRT3, IRF5, TFCP2, CUX2, NR1H2, MAFA, POU4F1, ARX, SP9, EP300, TWIST1, LEF1, PURB, ZFHX4, FOXE3, POU3F1, NKX1-1, FOXL2, SHOX2, RXRB, MYC, BARX1, ZBTB4, TFAP4, CIC, KDM2A, KMT2A, ZNF282, YY2, GSX1, ZBTB7A, MNX1, TSHZ3, MEOX2, OLIG3, KLF2, BHLHE23, RHOXF2, AR, YY1, ZFP92, NPAS1, MYCN, HOXA7, CXXC4, EVX2, POU6F2, CEBPA, CDX2
Column: 12864_2026_13118_MOESM8_ESM.xlsx-03000_Transcription_factors-Prionailurus_bengalensis

Genes (187): BCL11A, OLIG1, DMRT3, FOXA1, MAFA, NPAS3, BARHL2, SOX11, HOXD9, GATA4, SOX4, HOXA13, MEOX2, SHOX2, NFE2L3, TFEB, ZNF404, SP4, ZNF316, HAND2, NKX2-5, NR1D1, NKX2-4, CDX1, CREBBP, MYCN, HOXA1, HES7, NEUROG1, DMRT1, RERE, NFKBID, MYC, SOX18, MAF, FOXP4, AEBP2, RXRB, ZNF777, ZNF696, ZBTB40, ZKSCAN8, CEBPA, ZIC2, SP9, HOXA7, MNX1, FOXL2, SP8, TWIST1, HLX, FOXB2, CIC, E2F4, KLF2, ZFPM1, GATA6, SIX4, BHLHE22, HES5, MSC, XBP1, FOXD2, SRF, SIX3, BHLHE23, FOXL1, FOXF2, GBX2, NR2F2, TBX4, TBX1, GSX1, BATF2, NKX1-2, ZSCAN1, NFAT5, WT1, PURB, EMX2, SOX10, ALX4, FOXD4L1, NEUROD2, ZBTB7B, RFX5, HOXA2, RAI1, UNCX, KDM2A, PRDM2, POU3F2, PRDM16, NKX6-1, SOX1, VAX1, KLF16, PITX1, EN1, EVX2, FOXE3, RC3H1, HMX3, FOXC1, NR4A3, CXXC1, ZBTB22, E2F3, FOXD1, ZBTB7C, SOX21, TSHZ1, BARX1, KLF1, RUNX3, POU3F3, ZBTB8A, EOMES, ZBTB4, OLIG2, KMT2A, EGR1, SP5, ZBTB9, CUX2, IRF9, EP300, ZIC3, SOX2, ZFHX4, PRDM6, TSHZ3, CAMTA1, NKX1-1, TFCP2, ARX, NPAS1, ZKSCAN4, TBX2, CDX2, GSC2, RAX, MAFB, POU6F2, MBD1, HOXB3, FERD3L, RB1, AR, SHOX, ATOH1, YY1, ZBTB47, YBX3, EN2, TCFL5, FEV, IRF5, ZIC5, BHLHE41, BACH2, KAT6A, RHOXF2, OLIG3, LEF1, TP73, SOX3, CXXC4, NR1H2, POU2F2, ASCL2, NFE2L1, TEAD3, FOXP1, HOXA9, EMX1, E4F1, ZBTB7A, NKX2-1, NKX3-2, BCL11B, ZFHX3, FOXE1, FOXO1, KMT2B, ATOH8, POU3F1
Column: 12864_2026_13118_MOESM8_ESM.xlsx-03000_Transcription_factors-Prionailurus_viverrinus

Genes (188): TP73, ARX, GSC2, BARHL2, E4F1, MEOX2, KAT6B, CREB3L3, BCL11B, FOXA1, GBX2, ZNF316, TFCP2, SP4, FOXP4, NFE2L1, NR2F1, ZBTB7A, ZBTB4, FOXF2, MNX1, HOXA13, ZNF135, ZBTB8A, HOXB4, TBX1, FOXP1, NEUROG1, PRDM6, TBX4, GSX1, RAI1, POU6F2, ZBTB22, MZF1, RXRB, CXXC4, KAT6A, CUX2, ZSCAN12, DMRT1, HES7, MYC, EN1, FOXE1, SOX13, GBX1, HES5, JUN, SOX2, RB1, ZKSCAN4, PURB, ZFHX3, ZBTB8B, ZBTB40, SOX11, ZBTB3, OLIG2, RUNX3, ZBTB47, FOXD2, OLIG3, FOXG1, GATA4, KMT2A, EN2, ALX4, RFX5, NEUROD2, ZIC3, BCL11A, SOX3, PRDM16, HOXA2, AR, MYCN, SIX4, NKX1-2, PDX1, ONECUT1, BHLHE22, RFX6, NPAS3, CEBPA, KLF9, EMX2, PRDM8, BACH2, NKX6-1, FOXB2, FOXO1, HOXA1, ZBTB7C, SP5, ATOH1, IRF9, CDX2, RERE, POU3F1, AEBP2, FERD3L, DMRT3, ATOH8, POU2F2, FOXL2, ZFHX4, SOX21, OLIG1, NKX2-1, HAND2, HLX, SHOX2, FOXL1, HOXA7, MBD1, NR1H2, HOXC12, TSHZ3, SRF, YBX3, SOX1, ETS2, HOXD9, TCFL5, NKX2-5, E2F4, TBX2, LEF1, FOXD1, BHLHE41, FOXE3, FOXD4L1, AHR, KLF16, FOXC1, KMT2B, MAF, ABHD17C, CDX1, ZNF358, POU4F1, NKX3-2, EOMES, ASCL2, EVX2, TSHZ1, YY1, PITX1, WT1, SIX3, ZIC5, KLF2, NPAS1, BHLHA15, BARX1, POU3F2, RAX, NFAT5, POU3F3, HOXA9, CIC, ZBTB7B, MEF2A, ZSCAN31, NFE2L3, SOX4, GATA6, EMX1, SOX10, CREBBP, NKX1-1, NR4A3, MESP2, EGR1, NHLH1, DLX2, SHOX, KDM2A, ZBTB9, CXXC1, NKX2-4, ZIC2, NR2F2, ZNF777, NR1D1, RBL2, VAX1
Column: 12864_2026_13118_MOESM8_ESM.xlsx-03000_Transcription_factors-Panthera_tigris

Genes (180): SHOX, BARX1, FOXE1, ZFHX3, MEOX2, EMX2, KLF16, ZNF282, MYCN, ZBTB47, FOXL1, OLIG1, CDX2, TFCP2, ETS2, GBX2, RERE, FOXD2, NHLH1, E2F4, AEBP2, PRDM8, RFX5, FOXA1, POU3F1, SOX13, ZBTB8A, SP4, SOX4, YBX3, FOXF2, KAT6A, XBP1, SP5, SOX11, BHLHE41, TBX4, EMX1, ZBTB7A, FOXB2, FERD3L, NR4A3, CREB3L3, BATF2, FOXC1, ZSCAN12, CDX1, HOXA9, MAFB, FOXD1, POU3F2, LEF1, LHX2, RAI1, MBD1, GSC2, POU3F3, ALX4, ZBTB8B, RUNX3, ZBTB22, OLIG3, HOXA13, SOX2, TBX2, POU4F1, MNX1, RXRB, HES5, FOXO1, BHLHA15, VAX1, NPAS3, ZSCAN1, TP73, EVX2, HAND2, ZBTB3, TSHZ3, ZKSCAN4, NFE2L3, E4F1, OLIG2, CXXC4, NKX2-4, NR1H2, CIC, EN2, UNCX, FOXP1, NR1D1, JUN, EN1, RFX6, TCFL5, FOXE3, BCL11A, NKX1-1, KMT2B, ZBTB7B, ZBTB40, HOXD9, CXXC1, ZFHX4, NKX2-5, ZBTB4, KAT6B, PURB, NPAS1, HOXA7, SIX3, ATOH8, TBX1, GBX1, ZIC2, BCL11B, BACH2, MYC, ASCL2, GATA6, NFAT5, WT1, YY1, HOXC12, DMRT3, EGR1, MAF, PDX1, ZNF777, CEBPA, DLX2, SOX10, EOMES, NKX1-2, FOXD4L1, HOXA1, NKX2-1, SOX21, PRDM6, HOXA2, FOXA2, FOXG1, ABHD17C, NKX6-1, PRDM16, CREBBP, SHOX2, POU2F2, KMT2A, CUX2, NFE2L1, KLF9, MEF2A, NR2F1, SP9, NR2F2, FEV, POU6F2, ZBTB7C, PITX1, GSX1, ATOH1, ZNF316, SOX1, KDM2A, NEUROG1, HOXD11, BHLHE22, GATA4, BARHL2, SRF, TSHZ1, NEUROD2, ZBTB9, DMRT1, KLF2, BHLHE23, IRF9, HES7, SIX4
Column: 12864_2026_13118_MOESM8_ESM.xlsx-03000_Transcription_factors-Panthera_leo

Genes (197): GSC2, NR4A3, POU4F1, NR2F2, TSHZ3, NKX1-1, LHX2, FOXL2, KLF8, RAI1, POU3F1, NKX2-1, FOXC1, CXXC4, ZNF316, CREB3L3, KMT2B, ARX, HOXA9, FERD3L, NEUROG1, TBX5, CUX2, CIC, FOXB2, EN1, MBD1, GATA6, MAF, VAX1, NR1D1, SOX10, CDX2, AR, OLIG2, HOXA2, ZFHX4, NKX6-1, BARHL2, KLF16, POU6F2, SOX1, SOX4, MEF2B, NEUROD2, MAFB, ABHD17C, HOXA7, ATOH1, TCFL5, KDM2A, NR1H2, NKX2-4, HNF4G, KMT2A, NR2F1, CXXC1, TCF3, SRF, JUN, GBX1, SOX21, OLIG1, HOXD9, TBX4, NKX1-2, TWIST1, FOXF2, ASCL2, ZNF282, ZFPM1, FOXP1, ZBTB9, ALX4, ZBTB47, TBX2, ZNF746, SOX2, BHLHE22, SIX4, NFE2L1, ATOH8, KAT6B, FOXE1, ZBTB7C, POU3F2, EMX1, DMRT3, FOXD2, TFCP2, TFAP4, ZBTB7B, HES7, ZSCAN12, E4F1, ZBTB8B, SP5, SOX3, FOXD1, RFX1, BACH2, DLX2, ZNF135, FEV, MNX1, PRDM16, RUNX3, GSX1, SP9, YY1, FOXE3, NFAT5, ZNF777, EOMES, EN2, EVX2, YBX3, BARX1, OLIG3, AEBP2, ZBTB4, PRDM8, HOXA13, POU2F2, CEBPA, NFATC1, RFX6, XBP1, SOX13, ZIC2, CREBBP, PURB, ZFHX3, LEF1, PRDM6, UNCX, RERE, GBX2, NPAS3, GATA4, SIX3, TP73, NKX2-5, FOXO1, POU3F3, MYCN, ZBTB22, RAX, DMRT1, MEF2A, HAND2, ZNF549, SOX11, SHOX2, RFX5, PITX1, BHLHE41, E2F4, FOXA1, ZIC5, NPAS1, NHLH1, PDX1, BCL11A, ETV7, BHLHE23, KLF1, ZBTB3, MESP1, CDX1, HOXA1, KLF2, MEOX2, BCL11B, BHLHA15, HES5, E2F3, TSHZ1, IRF9, TBX1, EGR1, BARHL1, EMX2, ABHD17A, HOXB3, HLX, ZBTB40, FOXD4L1, ZIC3, FOXG1, KAT6A, BMAL2, CAMTA1, ZBTB7A, RXRB, HOXC12, MYC
Column: 12864_2026_13118_MOESM8_ESM.xlsx-03000_Transcription_factors-Panthera_onca

Genes (179): DLX2, TP73, TBX2, NPAS1, PDX1, NKX6-1, RFX6, HAND2, KAT6B, E4F1, SP9, ZFHX3, NFE2L1, EGR1, SOX1, POU3F2, FOXN4, ZFPM1, HES5, ATOH8, CUX2, FERD3L, RFX5, OLIG1, NKX1-2, HOXA7, ARX, NR1H2, DMRT2, ZBTB8B, PRDM8, SIX3, FOXD4L1, NEUROD2, ZBTB8A, POU3F3, HOXD11, NPAS3, GATA6, TWIST1, SP5, FOXP1, FOXB2, GSX1, NKX2-4, FOXC1, RHOXF2, ZBTB47, LEF1, AHR, KMT2A, FOXL1, IRF9, HES7, HOXA2, NR2F1, PRDM6, BHLHE22, NKX2-5, MEF2A, PAX6, HOXC12, NR1D1, ASCL2, RFX1, HLX, SOX3, CXXC1, NOL3, MEOX2, HOXB4, SOX13, NHLH1, FOXD1, LHX2, ZKSCAN4, NR2F2, ZBTB40, HOXD9, FOXF2, KMT2B, BACH2, OLIG3, BCL11A, ZBTB3, RERE, POU3F1, BHLHE23, MAF, CIC, SHOX2, SRF, BCL11B, ZNF316, NKX3-2, ZBTB22, TBX4, E2F4, CREBBP, NFAT5, ZSCAN12, ZBTB4, KDM2A, PITX1, FOXD2, EOMES, HOXA9, TSHZ1, HOXD4, ZSCAN31, NFE2L3, RUNX3, ZIC3, JUN, NKX2-1, ZNF398, ZBTB9, GSC2, BARX1, BHLHA15, ZSCAN23, DMRT3, SP4, CREB3L3, PRDM16, ZBTB7A, DMRT1, CDX2, ZFHX4, TFCP2, ZNF777, EN1, NR4A3, SIM2, GATA4, FOXE1, RXRB, GBX1, MBD1, ZIC5, AEBP2, CXXC4, KLF2, SOX21, EMX2, FOXG1, RB1, ZBTB7C, EMX1, ESR1, HOXA1, TCFL5, PURB, FOXA1, YY1, AR, RAX, MYC, SIX4, NEUROG1, KAT6A, CEBPA, SHOX, CUX1, ZNF135, ALX4, GBX2, TSHZ3, BHLHE41, FOXL2, ATOH1, PAX9, SOX4, SOX10, MAFB, SOX2, EVX2, RAI1, ZIC2
Column: 12864_2026_13118_MOESM8_ESM.xlsx-03000_Transcription_factors-Panthera_uncia

Genes (189): NFE2L3, SP5, SOX21, CUX2, SHOX, FOXE1, ZNF135, FOXP1, IRF9, NPAS1, NKX2-4, NKX1-2, TP73, BHLHE41, ZBTB3, MAF, RUNX3, AHR, TBX1, NR2F1, DMRT1, NHLH1, BCL11B, GSX1, HLX, FOXE3, NKX2-5, CEBPG, CREBBP, ZIM2, BCL11A, LEF1, ZNF316, ZBTB22, FOXA1, SIX4, ZIC5, POU3F2, AR, NKX1-1, SOX13, EMX1, CXXC1, POU4F1, PRDM6, FOXD1, RAI1, RFX6, RB1, KMT2A, HOXA1, SOX2, ABHD17C, FEV, FOXF2, CEBPA, E4F1, ZSCAN12, SIX3, SOX4, ZBTB7C, E2F3, AEBP2, HOXA7, XBP1, POU6F2, POU2F2, BHLHE22, NR1D1, BHLHA15, ZFHX3, MAFB, SOX11, FOXG1, E2F4, ATOH1, NEUROG1, OLIG3, HES5, HOXD9, KAT6B, EN2, ZBTB7A, FOXD2, SOX1, NKX6-1, BARX1, ZIC3, ASCL2, ZIC2, ZFHX4, ZKSCAN4, RERE, ARX, LHX2, MEOX2, SOX10, ZNF777, PURB, ZBTB40, ZBTB7B, EOMES, RFX5, MBD1, TSHZ3, OLIG1, CAMTA1, YY1, HOXA13, FOXL1, HAND2, RHOXF2, ZBTB8B, YBX3, NEUROD2, BACH2, SOX3, NFAT5, KMT2B, RAX, HOXB3, SRF, HOXA9, PITX1, ZNF283, FOXC1, MYCN, ZBTB9, KAT6A, NFATC1, ZBTB47, ALX4, CXXC4, TFCP2, ZNF282, KDM2A, EMX2, GBX2, EN1, MNX1, FOXO1, CDX1, RXRB, NPAS3, EGR1, ZBTB4, UNCX, GATA6, EVX2, FOXB2, NKX2-1, KLF16, JUN, CIC, GATA4, PRDM8, TSHZ1, DLX2, PRDM16, VAX1, OLIG2, MYC, SHOX2, KLF2, FERD3L, CREB3L3, FOXL2, ZBTB8A, GBX1, TCFL5, NR2F2, NR1H2, TBX2, SP9, GSC2, MEF2A, NPAS2, HOXA2, HES7, HOXC12, ATOH8, DMRT3, CDX2, NR4A3, TBX4, POU3F3, POU3F1, NFE2L1, BHLHE23
Column: 12864_2026_13118_MOESM8_ESM.xlsx-03000_Transcription_factors-Panthera_pardus

Genes (38): SNAPC5, SCAF4, CHD1, AFF1, SUPT6H, RTF1, CTDP1, TAF4, KAT2B, POU2F2, POLR3GL, SMARCA2, MED9, AK6, CDK8, ATXN7, POLR1F, SFPQ, ATXN7L1, GTF3C5, MED13L, SMARCC2, GTF2IRD1, CSRNP1, GTF2A1, AFF2, MED19, GTF2E2, SMARCA4, GTF3C3, ARID1B, GTF2F1, PCF11, ARID2, LARP7, ARID1A, MED12L, CCNT1
Column: 12864_2026_13118_MOESM8_ESM.xlsx-03021_Transcription_machinery-Leopardus_geoffroyi

Genes (40): ARID2, RTF1, POU2F2, ARID1B, ATXN7, SETX, MED12L, ARID1A, GTF2E2, GTF2F1, CHD1, SUPT6H, MED13L, SMARCA4, POLR3GL, SFPQ, AFF2, CSRNP1, SMARCC2, CDK19, ATXN7L1, SMARCA2, CTDP1, CCNT1, AFF1, MED9, CDK8, TAF4, GTF2IRD1, MEPCE, LARP7, SNAPC5, AFF3, KAT2B, POLR1F, AK6, GTF3C3, BRD4, GTF2A1, PCF11
Column: 12864_2026_13118_MOESM8_ESM.xlsx-03021_Transcription_machinery-Neofelis_nebulosa

Genes (40): MED19, SMARCA4, SFPQ, GTF2IRD1, CDK8, PCF11, GTF2F1, KAT2B, CSRNP1, CHD1, SCAF4, POLR1F, LARP7, MED12L, SMARCA2, TAF4, MED9, SMARCC2, RTF1, GTF3C3, MED13L, CCNT1, GTF2A1, POU2F2, GTF3C5, TAF3, POLR3GL, ATXN7, SUPT6H, ARID1A, ATXN7L1, ARID2, SNAPC5, AK6, NELFA, GTF2E2, CDK19, MEPCE, CTDP1, AFF2
Column: 12864_2026_13118_MOESM8_ESM.xlsx-03021_Transcription_machinery-Herpailurus_yaguarondi

Genes (41): MED9, MEPCE, KAT2B, AFF1, AFF3, SMARCA2, CCNT1, GTF2F1, GTF2E2, MED19, RTF1, SUPT6H, ARID1B, TAF4, ATXN7, ARID2, GTF2A1, AFF2, SMARCA4, CDK19, POU2F2, GTF2IRD1, MED13L, SNAPC5, LARP7, MED12L, ARID1A, TAF3, CDK8, GTF3C5, POLR3GL, CHD1, SMARCC2, CTDP1, GTF3C3, POLR1F, PCF11, ATXN7L1, SFPQ, CSRNP1, AK6
Column: 12864_2026_13118_MOESM8_ESM.xlsx-03021_Transcription_machinery-Acinonyx_jubatus

Genes (40): GTF2IRD1, GTF3C5, POLR3GL, ATXN7L1, CTDP1, AK6, SMARCA4, GTF2A1, MEPCE, TAF1D, ARID2, ARID1A, SNAPC5, MED12L, POU2F2, CCNT1, SMARCC2, AFF2, TAF5L, MED19, KAT2B, MED13L, ATXN7, CSRNP1, GTF3C3, ARID1B, SUPT6H, PCF11, SYMPK, GTF2F1, LARP7, MED9, SFPQ, SMARCA2, GTF2E2, RTF1, CDK8, TAF4, AFF1, CHD1
Column: 12864_2026_13118_MOESM8_ESM.xlsx-03021_Transcription_machinery-Lynx_canadensis

Genes (40): CDK8, SYMPK, GTF3C3, AFF1, AK6, GTF2E2, GTF3C5, TAF1D, CCNT1, SCAF4, SMARCA4, SNAPC5, MED19, MED12L, ATXN7, KAT2B, MED13L, POU2F2, MEPCE, ARID1B, PCF11, CDK19, RTF1, POLR1F, LARP7, GTF2A1, GTF2F1, AFF2, SUPT6H, GTF2IRD1, CSRNP1, CTDP1, ARID2, SMARCC2, ARID1A, SFPQ, POLR3GL, MED9, CHD1, TAF4
Column: 12864_2026_13118_MOESM8_ESM.xlsx-03021_Transcription_machinery-Lynx_rufus

Genes (42): TAF4, LARP7, SNAPC5, RTF1, CTDP1, POU2F2, GTF2A1, CCNT1, CSRNP1, GTF3C5, SUPT6H, ATXN7L1, TAF3, CDK19, MED13L, MED9, SMARCA4, MEPCE, GTF2IRD1, AFF2, GTF3C3, SMARCA2, POLR1F, CDK8, AK6, GTF2F1, ARID1A, CHD1, ARID1B, ATXN7, SMARCC2, GTF2E2, MED12L, AFF1, PCF11, ARID2, MLLT3, SFPQ, KAT2B, POLR3GL, TAF8, MED19
Column: 12864_2026_13118_MOESM8_ESM.xlsx-03021_Transcription_machinery-Prionailurus_bengalensis

Genes (41): ATXN7L1, ARID2, ARID1A, CSRNP1, MEPCE, MED12L, CHD1, GTF3C5, TAF4, SUPT6H, CCNT1, BRD4, KAT2B, SYMPK, GTF2A1, SMARCC2, POLR3GL, GTF2F1, SMARCA4, GTF3C3, GTF2E2, SFPQ, CDK19, ARID1B, AFF2, RTF1, LARP7, POLR1F, CTDP1, ATXN7, CDK8, AK6, POU2F2, MED13L, SNAPC5, AFF3, PCF11, AFF1, SMARCA2, MED9, MED19
Column: 12864_2026_13118_MOESM8_ESM.xlsx-03021_Transcription_machinery-Prionailurus_viverrinus

Genes (42): CTDP1, CHD1, SCAF4, POU2F2, POLR1F, TAF1D, MED13L, SUPT6H, GTF2F1, PCF11, ARID1B, AK6, CCNT1, MEPCE, SMARCA2, RTF1, POLR3GL, AFF2, ARID2, GTF2A1, ATXN7L1, SMARCC2, KAT2B, GTF3C3, MED12L, GTF2IRD1, TAF4, CDK8, SNAPC5, SFPQ, MED9, ARID1A, GTF2E2, BRD4, LARP7, CSRNP1, MED15, MED19, SMARCA4, CDK19, GTF3C5, ATXN7
Column: 12864_2026_13118_MOESM8_ESM.xlsx-03021_Transcription_machinery-Panthera_tigris

Genes (39): CHD1, GTF2A1, GTF2E2, GTF3C5, ATXN7L1, SFPQ, SUPT6H, GTF2F1, LARP7, TAF4, MED13L, GTF3C3, GTF2IRD1, SNAPC5, SMARCC2, SMARCA2, PCF11, POU2F2, SMARCA4, MEPCE, CDK19, MED12L, MED19, POLR1F, TAF1D, AK6, RTF1, CCNT1, AFF1, KAT2B, MED9, POLR3GL, CSRNP1, ATXN7, CTDP1, ARID1B, CDK8, ARID2, ARID1A
Column: 12864_2026_13118_MOESM8_ESM.xlsx-03021_Transcription_machinery-Panthera_leo

Genes (41): TAF4, MED25, KAT2B, AK6, GTF3C3, SMARCA2, POU2F2, BRF1, PCF11, AFF2, AFF3, MED9, MEPCE, GTF2IRD1, POLR3GL, MED13L, CDK19, SFPQ, MED12L, RTF1, ARID1A, SNAPC5, SCAF4, CDK8, GTF3C5, MED19, ARID2, GTF2A1, LARP7, POLR1F, ATXN7L1, CSRNP1, SUPT6H, ATXN7, CCNT1, GTF2E2, CHD1, SMARCA4, ARID1B, CTDP1, GTF2F1
Column: 12864_2026_13118_MOESM8_ESM.xlsx-03021_Transcription_machinery-Panthera_onca

Genes (38): SUPT6H, ARID2, CHD1, GTF3C3, CCNT1, MED9, ATXN7L1, MED19, SNAPC5, CDK8, POLR1F, AK6, CDK19, ARID1A, KAT2B, SMARCC2, POLR3GL, MEPCE, SFPQ, AFF1, SMARCA2, SMARCA4, AFF2, CSRNP1, GTF3C5, GTF2IRD1, MED13L, TAF1D, LARP7, AFF3, TAF4, GTF2A1, GTF2F1, MED12L, SCAF4, GTF2E2, SMARCC1, PCF11
Column: 12864_2026_13118_MOESM8_ESM.xlsx-03021_Transcription_machinery-Panthera_uncia

Genes (41): ARID2, ARID1B, SFPQ, TAF4, MED12L, CCNT1, CHD1, ATXN7, RTF1, GTF3C3, AFF2, CTDP1, MED19, MED13L, SMARCA4, GTF3C5, SCAF4, PCF11, SMARCA2, GTF2A1, POU2F2, MED9, MEPCE, ARID1A, GTF2E2, ATXN7L1, CSRNP1, AK6, POLR3GL, SMARCC2, KAT2B, BRF1, AFF3, GTF2IRD1, CDK8, CDK19, LARP7, SUPT6H, GTF2F1, POLR1F, SNAPC5
Column: 12864_2026_13118_MOESM8_ESM.xlsx-03021_Transcription_machinery-Panthera_pardus

Genes (51): PRPF40B, SLU7, SF1, ZFR, DDX46, SRSF4, RNF113A, DDX18, KHSRP, SFPQ, RBM27, CLASRP, ISY1, SCAF4, RBM23, RBM3, HNRNPD, PAXBP1, NOVA1, PRPF40A, NOVA2, XRCC6, IK, CELF3, HNRNPLL, YBX3, U2AF1, ZNF830, RBM25, SNRPB, CHERP, PTBP1, HNRNPA0, PCBP2, ZNF326, TCERG1, HNRNPU, HNRNPC, SF3A1, CELF5, AKAP17A, PPIG, SUGP2, SMN1, MSL1, TRA2B, SRRM2, PUF60, PRPF38B, NSRP1, INTS1
Column: 12864_2026_13118_MOESM8_ESM.xlsx-03041_Spliceosome-Leopardus_geoffroyi

Genes (50): TCERG1L, RBM27, PCBP2, SRSF4, PUF60, INTS1, ZNF830, ZNF326, HNRNPU, MSL1, HNRNPD, NOVA1, PRPF40A, TCERG1, SLU7, SRSF2, TRA2B, SF1, U2AF1, IK, KHSRP, SRRM2, SNIP1, CLASRP, NSRP1, HNRNPA1, RBM23, SFPQ, RBM3, RBM25, PRPF38B, HSPA6, PPIG, ISY1, DDX18, PRPF40B, CLNS1A, ZFR, YBX3, CELF3, HTATSF1, AKAP17A, HNRNPC, SMN1, SF3A1, HNRNPA0, NOVA2, RNF113A, HNRNPLL, ZC3H18
Column: 12864_2026_13118_MOESM8_ESM.xlsx-03041_Spliceosome-Neofelis_nebulosa

Genes (51): HNRNPA0, KHSRP, SUGP2, DDX46, RNF113A, PTBP1, PCBP2, PRP4K, CHERP, HTATSF1, PUF60, ZFR, MSL1, RALY, RBM27, XRCC6, PRPF40B, ZNF830, SNRPB, SMN1, NOVA1, NOVA2, AKAP17A, SRRM2, RBM25, CELF3, RBM3, SCAF4, INTS1, ISY1, IK, HNRNPLL, PPIG, RBM23, ZNF326, HNRNPC, SLU7, SNIP1, U2AF1, TRA2B, DDX18, YBX3, HNRNPD, CLASRP, PRPF40A, PRPF38B, SFPQ, SF3A1, PNISR, SRSF4, PNN
Column: 12864_2026_13118_MOESM8_ESM.xlsx-03041_Spliceosome-Herpailurus_yaguarondi

Genes (51): SFPQ, SF3A1, DDX18, TFIP11, SNRPF, ZNF326, SMN1, SNRPB, CHERP, PRPF38B, KHSRP, SRSF4, NOVA1, HTATSF1, MSL1, HNRNPU, CLASRP, CELF3, NOVA2, ISY1, PCBP2, HNRNPA0, RBM25, HNRNPLL, XRCC6, TRA2A, PTBP1, SRRM1, SUGP2, HNRNPC, RNPC3, ZFR, PRPF40A, TGS1, YBX3, U2AF1, RNF113A, INTS1, SRRM2, PPIG, DDX46, SF1, SLU7, PNN, TRA2B, ZNF830, RBM27, RBM3, IK, AKAP17A, HNRNPD
Column: 12864_2026_13118_MOESM8_ESM.xlsx-03041_Spliceosome-Acinonyx_jubatus

Genes (49): KHSRP, XRCC6, YBX3, TRA2A, PUF60, NOVA1, HNRNPD, PRPF40A, HNRNPA0, RBM23, RBM27, RBM25, DDX46, SMN1, SRSF4, SNIP1, ZNF326, SF1, ZNF830, ZFR, SFPQ, ISY1, TRA2B, CHERP, TCERG1, IK, SLU7, IGF2BP3, HTATSF1, SUGP2, PRPF40B, CELF3, CLASRP, SRSF2, RBM3, NOVA2, SNRPB, PPIG, PRPF38B, SRRM2, HSPA2, MSL1, HNRNPLL, PCBP2, NSRP1, RNF113A, SF3A1, HNRNPC, HNRNPU
Column: 12864_2026_13118_MOESM8_ESM.xlsx-03041_Spliceosome-Lynx_canadensis

Genes (54): ISY1, HNRNPC, IK, RBM23, TCERG1, PPIG, SRSF2, RBM3, INTS1, SUGP2, SNIP1, NSRP1, SF3A1, PRPF38B, NOVA2, SCAF4, HNRNPLL, YBX3, PCBP2, SF1, PTBP1, SRRM2, CLASRP, HTATSF1, NOVA1, PUF60, CHERP, PRPF40A, CELF3, SRSF4, SMN1, ZFR, HNRNPU, DDX46, SNRPB, HSPA2, KHSRP, AKAP17A, RBM27, TRA2B, TFIP11, XRCC6, DDX18, SFPQ, HNRNPD, MSL1, U2AF1, RNF113A, PRPF40B, ZNF830, SLU7, ZNF326, RBM25, HNRNPA0
Column: 12864_2026_13118_MOESM8_ESM.xlsx-03041_Spliceosome-Lynx_rufus

Genes (47): IK, PRPF40B, MSL1, NSRP1, U2AF1, PUF60, RNF113A, SF1, RBM27, SFPQ, ZFR, KHSRP, TCERG1, HNRNPU, SRRM2, RBM3, SNRPB, SLU7, SNIP1, XRCC6, SMN1, HNRNPA0, RBM25, DDX18, YBX3, HNRNPLL, SF3A1, CLASRP, PCBP2, NOVA2, ZNF326, HNRNPC, DDX46, AKAP17A, TRA2B, PRPF38B, PPIG, CELF3, NOVA1, HTATSF1, HNRNPD, ZNF830, INTS1, PRPF40A, CHERP, ISY1, SRSF4
Column: 12864_2026_13118_MOESM8_ESM.xlsx-03041_Spliceosome-Prionailurus_bengalensis

Genes (44): SRRM2, HNRNPLL, PRPF40A, NSRP1, NOVA2, PRPF38B, PPIG, MSL1, RBM27, RNF113A, RBM3, HNRNPC, ZNF830, HTATSF1, AKAP17A, CELF3, U2AF1, SRSF4, CHERP, DDX46, XRCC6, IK, RBM23, TRA2B, NOVA1, INTS1, DDX18, ZNF326, CLASRP, SLU7, ZFR, HNRNPD, KHSRP, SMN1, RBM25, HNRNPU, SF3A1, YBX3, SFPQ, SNRPB, SF1, ISY1, PTBP1, HNRNPA0
Column: 12864_2026_13118_MOESM8_ESM.xlsx-03041_Spliceosome-Prionailurus_viverrinus

Genes (48): TCERG1, HNRNPC, PTBP1, SF3A1, YBX3, DDX18, U2AF1, NSRP1, ALYREF, CLASRP, ZNF830, SMN1, RBM27, RBM25, SF1, SRRM2, ZNF326, IK, ISY1, RBM23, SRSF4, HNRNPU, HTATSF1, RBM3, PCBP2, KHSRP, HNRNPLL, CHERP, SLU7, NOVA2, CELF3, PRPF38B, HNRNPDL, AKAP17A, NOVA1, MSL1, INTS1, SFPQ, TRA2B, PUF60, HNRNPD, SCAF4, SRSF2, PPIG, RNF113A, PRPF40A, HNRNPA0, ZFR
Column: 12864_2026_13118_MOESM8_ESM.xlsx-03041_Spliceosome-Panthera_tigris

Genes (46): ZFR, PUF60, SF3A1, NSRP1, CHERP, ISY1, HNRNPA0, U2AF1, HNRNPDL, YBX3, NONO, SMN1, CLASRP, SRRM2, SRSF2, KHSRP, NOVA2, SRSF4, SF1, DDX18, MSL1, PCBP2, ZNF326, AKAP17A, HNRNPU, SLU7, RBM27, INTS1, HNRNPLL, TRA2B, RBM3, PRPF38B, HNRNPD, CELF3, RBM23, PTBP1, RNF113A, PRPF40A, HNRNPC, PPIG, NOVA1, IK, SFPQ, ZNF830, RBM25, TCERG1
Column: 12864_2026_13118_MOESM8_ESM.xlsx-03041_Spliceosome-Panthera_leo

Genes (52): SCAF4, RBM27, RBM25, TCERG1, HNRNPLL, CLASRP, KHSRP, U2AF1, CELF3, SRSF4, HNRNPU, NSRP1, ISY1, NOVA1, DDX18, HNRNPDL, SRSF2, HNRNPD, ZNF830, SF3A1, RNF113A, CHERP, ZFR, PCBP2, TIA1, CELF5, RBM23, HTATSF1, MSL1, ZNF326, HNRNPC, SMN1, PTBP1, PRPF38B, SUGP2, TCERG1L, YBX3, IK, NOVA2, AKAP17A, SLU7, SRRM2, BCLAF1, RBM3, ACIN1, SNRPB, INTS1, PPIG, PRPF40A, SFPQ, SRSF10, TRA2B
Column: 12864_2026_13118_MOESM8_ESM.xlsx-03041_Spliceosome-Panthera_onca

Genes (45): NOVA1, CHERP, ZFR, HNRNPA0, TCERG1, RBM25, NONO, PPIG, NSRP1, PRPF38B, PCBP2, RBM23, DDX18, CELF3, ZNF326, SFPQ, TRA2B, PRPF40A, SCAF4, HNRNPD, SRSF2, PUF60, HNRNPC, SLU7, U2AF1, HNRNPLL, HTATSF1, INTS1, HNRNPU, NOVA2, KHSRP, IK, CLASRP, ISY1, HNRNPDL, RBM3, MSL1, ZNF830, SMN1, SRRM2, SRSF4, RNF113A, SF1, PTBP1, RBM27
Column: 12864_2026_13118_MOESM8_ESM.xlsx-03041_Spliceosome-Panthera_uncia

Genes (46): MSL1, PRPF40A, NOVA2, U2AF1, INTS1, SMN1, ZFR, CELF3, RBM3, RBM23, CHERP, SF3A1, SRRM2, HNRNPLL, PUF60, HNRNPC, SLU7, ISY1, HNRNPDL, SFPQ, SRSF2, PTBP1, SRSF4, CLASRP, NSRP1, ZNF830, PPIG, ZNF326, RBM25, SF1, RBM27, SCAF4, TRA2B, PCBP2, TCERG1, DDX18, NOVA1, YBX3, RNF113A, AKAP17A, HTATSF1, PRPF38B, HNRNPD, HNRNPU, IK, KHSRP
Column: 12864_2026_13118_MOESM8_ESM.xlsx-03041_Spliceosome-Panthera_pardus

Paper: PMC13563790 (part 2 of 2)
